Paper: PMC10984102
Source: Rummagene, which extracts columns of genes from supplementary tables. Genes are given as human symbols even where the study used another organism, and not in the table's order.

Column: CPR-57-e13573-s001.docx-0-Gene
Genes (18): MFN1, SCN5A, ACTN2, FIS1, NPPA, TNNI3, KCNJ2, MFN2, MYH6, RYR2, PINK1, TNNT2, MYL2, CACNA1C, NPPB, GAPDH, PLN, MYH7
